Paper: PMC9531272
Gene lists read by software from the paper's tables and supplementary files (Rummagene). Names were converted to human gene symbols, whatever the organism studied; row order is not kept.

Column: Table_1.DOCX-0-Compound; fnut-09-966557.nxml--Unnamed_0
Caption: have the potential to combat HUA via blocking the XO enzyme (Figures 1–11 and **Supplementary Table 1**)  Click here for additional data file
Genes (6): C2, C3, C4A, C5, C6, C7
